Source: Rummagene, which extracts columns of genes from supplementary tables. Genes are given as human symbols even where the study used another organism, and not in the table's order.

Genes (14): EPSTI1, IFI35, IFI44L, IFI6, IFIT1, IFITM1, IRF2, ISG15, LGALS3BP, OAS1, OAS2, RSAD2, SAMD9L, SERPING1
Column: ar2912-S1.xls-Table_S1-Additional_file_1_Real-time_PCR_assays
Caption: software and guidelines (Applied Biosystems), and used primer sequences are listed in Additional file **1**  Additional file 1Information on real-time PCR assays. Primer sequences for quantitative real-time PCR and Pre-designed Taqman Gene Expression Assays used for Fluidigm's BioMark™ Real-Time PCR System  Click here for file

Genes (29): ATF3, EIF2AK2, EPSTI1, IFI16, IFI35, IFI44L, IFI6, IFIT1, IFIT2, IFITM1, IL1RN, IRF2, IRF7, ISG15, LGALS3BP, MX1, MX2, OAS1, OAS2, PARP14, PLSCR1, RNF213, RSAD2, RTP4, SAMD9L, SERPING1, TAP1, TNFAIP6, UBE2L6
Column: ar2912.nxml--Symbol
Caption: San Francisco, CA, USA. Detailed information of the gene lists is presented in Table **2**  Interferon response gene/transcript sets used in this studyAA075725AA142842AI347124ATF3EIF2AK2EPSTI1Hs.128576Hs.97872IFI16IFI35IFI44LIFI6IFIT1IFIT2IFITM1IL1RNIRF2IRF7ISG15LGALS3BPMX1MX2OAS1OAS2PARP14PLSCR1RNF213RSAD2RTP4SAMD9LSERPING1TAP1TNFAIP6UBE2L6

Paper: PMC2875639
